Paper: PMC6900378
Gene lists read by software from the paper's tables and supplementary files (Rummagene). Names were converted to human gene symbols, whatever the organism studied; row order is not kept.

Column: MGG3-7-e985-s001.docx-0-Gene
Caption: this study, and multiplicative model. Full details of power calculations are shown in Table **S1**  Click here for additional data file
Genes (8): CHAT, FTO, GABRR1, PRCD, PRKAG2, RAD51B, TRABD2B, UMOD
